Paper: PMC3702259 (part 1 of 2)
Gene lists read by software from the paper's tables and supplementary files (Rummagene). Names were converted to human gene symbols, whatever the organism studied; row order is not kept.

Column: supp_btt290_Supp_Tables.xlsx-S03-TFs_list_used_by_DINA
Caption: Supplementary Data
Genes (1356): ZNF426 E2F4 PAX3 HNF4G HAND2 ZNF304 HSF4 RAD51B BAZ1A H1-0 ZNF155 EVX1 RXRA ZMYND11 ARID3B MYBL2 HAX1 RFC1 PPARGC1A EN2 ETV3 TFEB CBX8 HOXC8 MCM5 MLXIPL ZNF208 CREB3L1 SAP18 NR2C2 ILF2 ZNF394 ONECUT2 EPAS1 OVOL2 ZNF232 SOX30 ATF7IP NR4A3 ECD ZNF331 PITX2 ELK1 KLF5 LMO2 TBX21 TRIM31 ZNF292 NANOG RNF4 MRTFB TOPORS CHD8 MSX2 TRIM21 NFE2L2 DLX2 BRWD1 HMGA2 EDF1 SOX9 PIAS3 SMAD6 IRF3 TFCP2 MRTFA RELA TCEA1 DMRT1 HEYL ASB9 ZBTB25 NFKBIL1 ZNF467 HIC2 TLX1 BARX1 STAT5B DNMT3A SOX10 ZBTB14 CRTC1 PAX7 FBXO7 SIN3B LDB1 CDC5L ZNF500 TAF1C ST18 ZNF234 ETV5 ARID1A TAF1B TBX19 FOXD2 ANKZF1 ZBTB10 ZNF74 BCL11B ZNF430 USF2 TFCP2L1 CBFA2T2 TSC22D1 ZNF83 HES1 POLR2L SMARCA2 MAFB TCF12 PHF8 ZIC3 XPC TAF4 PRDM9 NCOA1 ZNF334 NPAS2 TTF2 CEBPD ZNF282 GTF2A1 NR1H4 POLR1B UTF1 SOX13 HOXB2 GBX2 FOXA2 TFDP2 HMG20A FOXK2 SSX1 SSX3 STAT6 MEIS1 SMAD5 NKX6-1 NEUROD2 ETV6 TBX3 POLR1C ZNF235 PRRX1 RAD51 ATF6 ZNF202 ESR2 MLX NR1H3 DLX6 TSG101 ZNF45 ERG SNAPC2 POLR2H ZDHHC7 TOP2B MYCN ZBTB11 GTF2I TOB1 DEDD ZNF16 EHMT1 CRX HOXD3 POLR1D NCOA4 CSRP3 LZTR1 RNF141 ARNT2 ZBTB17 IGHMBP2 BCL3 ZNF205 SIM2 H1-10 GLI1 LZTS1 NOTCH4 ZNF7 TCEAL1 RNF2 CHD5 DDX54 CSRP2 GCFC2 ZNF257 NAB1 CTDSPL GTF3C1 TRIM15 SUZ12 ZNF211 HDAC1 FOXB1 MEOX2 ZSCAN31 SHOX2 NCOA3 SNAPC4 ZNF493 TSC22D2 SMARCA4 SCMH1 HSF1 TBC1D2B GTF3C3 ATF7 ZNF12 NR5A2 STAT3 ZNF446 GCM1 ZFP36 ANKEF1 ANKRD2 ZNF148 FXR1 HMGB2 ZNF544 GTF3A ZNF611 FHL2 MYOD1 HOXB8 DIP2C VAX2 ZNF471 RBL1 HIRA ZNF408 INSM1 ZHX3 ALX3 TARDBP FUBP3 H1-5 IRX5 FOSB WDHD1 SMAD7 YBX3 PPARGC1B PAPOLB SMAD3 TEAD4 IRX4 THAP7 FXR2 SSBP2 CRY1 BRCA1 RFXANK TCF7L1 ZNF124 TAF15 HAND1 ZNF35 GATA3 HOXB7 DAZAP2 HOXA2 NFIX BIN1 POLR3K SATB2 TAF1 RORC HOXC5 NEUROG1 NFATC4 FOS ZNF354A YBX1 NPM1 HDGF TCF7 DOT1L ZBTB43 ZFPL1 ELF2 TBPL1 NELFB PROP1 KLF2 MXD3 TAF6L TRIM28 RING1 DDIT3 NEUROD4 PIAS2 PER1 ANKRD1 CBX7 JADE3 MYEF2 ZNF335 RFX5 TAF9 UBTF RAI1 ELL TCF7L2 TLX3 DAB2 POU1F1 TAF10 MSC POLR3C SUV39H2 NEUROG3 CEBPG PAX8 SERTAD2 MAFG HOXC13 SUPT7L APEX1 SSBP3 SMARCE1 HDAC11 LHX2 BRD8 JUN TFAP4 TBL1X PKNOX1 ZNF219 CDX1 FOXF2 DLX5 GTF2IRD1 RAX MLLT10 EWSR1 EHF NOCT ZNF592 ATF2 HMGA1 TAF5 CHD7 ZFX PER3 TCFL5 HMGN3 POU2F3 VHL RB1 HMBOX1 NHLH2 ARID4A MBD1 TCF21 ZNF224 ASCC2 NFKB1 POLR1E CREB5 AATF ELL2 ZFHX2 GTF2A2 HIF1AN ETV2 NSD1 EMX2 RFX3 ZNF671 ZNF688 ERCC6 ELF3 CNTRL GTF2H1 ZFPM2 E2F5 ZBTB7A SP4 ZBTB5 ERF PCGF2 SMAD1 SKI IRF6 RBBP7 PRP4K ATM ZNF177 SNW1 IFI16 MEOX1 MED12 HOXB6 APBB2 TGFB1I1 CHD4 CNOT7 TFDP3 ANKRD49 ZNF287 XRCC6 ASB4 FEV BCL11A ZNF638 SFMBT1 FOXM1 ZNF34 FUBP1 CNOT8 NR0B1 ELK4 IRF8 INTS12 VDR NFATC3 CREBL2 FOXE1 LMO3 SAFB ZNF214 PNN SND1 H1-3 SIRT3 ZFP36L2 PRRX2 PBX2 CTBP1 ATOH1 ZHX2 PBX1 NR2E3 HESX1 FOXL1 ZNF281 ZNF606 ZNF277 WWP1 GFI1 ZSCAN9 BMAL1 AFF3 ARID5B PROX1 ASB1 CBX4 RLF DDX5 NAP1L3 EP400 BACH2 CDX4 EIF5B ZNF132 KLF7 RAI14 SOX4 STAT4 H2BC15 MAF SP110 WBP11 TBP ZNF675 NR1D2 KHSRP PTTG1 CHD2 EHMT2 POLR2B PAX6 CAPN15 RNPS1 TWIST1 NRBF2 PLAG1 SUPT5H TFEC OLIG2 EN1 ASB6 GTF2E1 XAB2 CIITA RUNX1 ESRRA SCAF8 ZNF215 LMX1B NFYB FOSL1 EYA2 ZNF571 HOXB9 C1D KRABD4 NRF1 NR2F1 POLR3B TCOF1 KMT2A ZNF223 ID2 ARID3A SF1 ZNF669 DACH1 TULP3 HBP1 DDB1 ZNF473 DR1 POU6F1 ZNF556 TAF5L ZBTB32 NR2F2 SMARCA1 POU4F2 TRIM5 AIRE BRF1 ESPL1 UBP1 SAFB2 NFIL3 EGR1 GABPA TFAP2C ZNF175 ZNF248 LYL1 NFAT5 NELFCD ZNF154 NAP1L4 ASCL1 MEIS2 NFE2L3 HIF1A POLR3D MATR3 SMARCC1 ZNF174 PGR ENO1 NMI HDAC2 ZNF43 POU2F2 MAP3K7CL ZNF510 NOTCH2 HLF SRCAP SNAI1 POU2F1 RUNX2 MYOG MBD2 MEF2A PAX1 CALCOCO1 TNFAIP3 PRDM5 LBX1 GATAD2A NR4A1 TRIP4 HDAC9 PDCD11 PITX1 FOXE3 XRCC3 TRIM24 TEAD1 ZNF195 TIAL1 ZZZ3 TBR1 FOXC2 CLOCK SCRT1 ZNF222 SREBF1 SIX1 SIX3 NEUROG2 HIF3A TFDP1 PAPOLG ZNF197 EMX1 HTATSF1 ZNF549 ERCC2 HOXA10 PARP1 PHF10 ING2 PHOX2A SNAPC3 COIL IRF2 HEXIM1 THRA NFE2 ZNF593 H2BC3 MNT CNOT3 MCM7 SUPT3H SIRT4 LHX1 DRAP1 TRIM29 ZNF133 ELF1 TBC1D22A IKBKG GATA6 BRPF1 SMAD4 YAF2 E2F8 ASB8 CBFB FOXI1 ZBTB18 CERS2 NCOR1 ZNF23 REST SFPQ GLI3 NCOR2 MYC TAF12 TLE2 ATF1 CENPB ASCC3 POU3F2 BNC1 CRABP2 PRDM16 TULP4 RARB TAF1A KAT7 NFIC HMG20B ASH1L ZNF615 POLR2D CASZ1 TRIM32 ZNF3 DEK H2BC5 PHF20 AFF1 SUB1 NR5A1 PIAS4 LMO1 RFX2 FOXD3 KHDRBS2 ZNF236 PPARG PHF3 SOX11 TARBP1 ZBTB7B EIF2AK2 SLC2A4RG NEUROD1 MCM3 PTMA TCF20 KLF3 GTF2H4 DNMT1 E2F6 SP3 EYA3 ADNP NR0B2 ZNF76 SNRPD1 HMGB3 NR4A2 SIX5 ZNF14 BRD1 TRRAP ZNF480 CERS4 ZNF550 TOX URI1 HOXA11 MCM4 POGK ZNF22 ZNF141 ZNF157 TP53 H1-4 NR2E1 HIVEP1 GTF2B APBB1 RBL2 WWTR1 EZH1 SP1 MAML1 KHDRBS1 BUD31 ZNF226 BTG1 ABT1 ASCL2 SIM1 GTF2F1 MXI1 BCOR UBN1 NFE2L1 TCF4 PMS1 ID4 SUPT16H TEAD3 IVNS1ABP RAD54B HELZ SNRPB RBM15 KAT6A ZNF276 MCM2 ZNF189 LDB2 DNMT3L DENND4A PAWR SOX21 MEF2C IRF4 VENTX PAPOLA ZNF134 ZNF580 TBX5 ARHGAP35 TRIP6 NPAS1 MITF ZFP37 ZIM2 ZNF407 HIVEP2 YEATS2 ZNF250 MDM4 NAP1L2 ZDHHC6 MEN1 CITED2 TRIP11 PRDM12 RORB MYB MYBBP1A LIMD1 TBXT SPO11 RUVBL2 ZBTB35 STAT5A GATAD1 ETS2 H1-2 BARX2 SAP30 POU3F3 CXXC1 RXRB MXD1 KLF1 ZNF274 ERCC3 STAT2 BACH1 BRDT CHD1 ZNF239 HCLS1 ALX4 COPS5 PURA YBX2 FOSL2 ETV7 LHX5 TBX1 HDAC5 BRIP1 MTF1 ZNF410 NKX2-5 TFAP2A ZNF263 FHL5 SUPT4H1 MYNN SMURF2 CNOT6 ELF4 PLAGL2 HOXA7 SPI1 NFYC ZNF227 NFIB KNTC1 TCEA2 MEF2D TFAP2B HOXD1 POLR2F HOXA5 ZFP36L1 VSX1 GTF3C5 SPDEF ELOA2 TSC22D4 CREB3 ZNF586 CIC HCFC1 BCLAF1 MTF2 HOXB13 HHEX RERE E2F3 SKIL ZNF747 GATA2 DPF1 CBFA2T3 ZNF212 PIR MYT1 TAF7 YTHDC1 DAXX CREB1 ZNF32 PITX3 EZH2 PRDM14 MED6 BARD1 ZNF90 ABL1 GATA1 HOXC11 ZNF207 CTNNBL1 SUPT6H MYBL1 RYBP SOX2 SALL1 SNAI2 CEBPB NKX3-1 HDAC4 RFX1 ANKRA2 MAZ ELOA OVOL1 SSB CTNNB1 NAB2 HIVEP3 ZNF343 ZNF142 TAF13 ZNF230 PKNOX2 GFI1B ZSCAN2 PIAS1 TBX6 SP2 HEY1 FLI1 NCOA6 TCERG1 RELB HES2 ZBTB6 ZNF345 IRF7 ZNF646 ASCC1 ELOB SS18L1 HOXD11 ZNF24 COPS2 NR1I2 CEBPE TSC22D3 TAL1 TP73 BZW1 TP53BP1 PAX9 HR ONECUT1 SOX14 HOXD10 ZNF384 RBM14 BBX BCL6 BLZF1 CAVIN1 CNOT4 FMR1 MSX1 ZNF264 RUNX1T1 SETBP1 SMARCC2 SOX5 BMAL2 DDB2 ZNF551 SATB1 YEATS4 SIRT2 NSD3 ZNF135 APC ZFP30 SERTAD3 GATA4 LMO4 HSF2BP GLI2 DHX38 ZNF91 NCOA2 PAX2 PPARD SOX12 CBX6 NDN SSX5 AEBP1 MECP2 ATF3 NRL ZKSCAN7 CARF CITED1 NEUROD6 ID3 KAT6B ZNF254 SP100 XRCC5 NR1H2 CREG1 TIMELESS ZKSCAN8 BTAF1 HOXD13 MYCL SCAND1 ZNF451 MTA1 JMJD1C TLE6 ZNF81 ZSCAN32 NONO NFATC1 TLE5 NR3C2 TCF15 MNDA ZNF557 DEAF1 ATRX PPAN PRDM1 BOLA1 NR2C1 RFXAP RUNX3 HOXA9 KLF6 CTDP1 HMGN4 NHLH1 NFYA ZNF337 NKX2-8 MTA2 KLF9 PYGO1 ARID4B MED31 ID1 RARG ZFP64 ZNF165 SIRT7 POLR2K ARNT PAX4 POLR2C ZKSCAN1 ZNF573 MLLT3 JADE2 TAF11 NR3C1 HMX1 POU4F3 THRAP3 RREB1 ETV1 HNF4A GMEB1 ASH2L SNAPC1 H2BC21 H2BC9 ZNF419 HOXB5 GTF2F2 ZBTB33 ZNF302 ASCL3 HOXA3 SIX6 MLXIP CSDC2 DIDO1 SOX3 PLAGL1 ZNF358 ZNF85 PHF2 FOXJ1 TAF4B TLE1 TAX1BP3 ZBTB24 TFE3 DLX4 MAML3 TRIP13 MED4 RUVBL1 ZNF44 ANKRD6 SCML2 HOXA1 GMEB2 SMARCD3 ZNF140 PHF14 SNIP1 HOXC10 POU2AF1 GTF3C4 JUND KLF15 TFPT EP300 TLX2 KLF8 HOXD12 RGS14 GTF2H3 ZNF146 SRF ZNF143 ZNF267 ZNF160 SAP30BP SREBF2 ZNF268 SMAD9 TGIF2 KLF12 TBX10 PREB ZNF266 POU5F1 ZNF136 NFKBIB UPF1 AR SMAD2 TRIB3 GCM2 PRDM4 PHTF1 ELF5 NSD2 CEBPZ BAZ1B TBX2 PCBD1 ZNF395 BTG2 RARA PRDM8 HOXA6 FOXJ3 E2F1 MYF5 MIS18BP1 HOXB1 IKBKB POLR2I IRF1 PPARA SCML1 ESR1 NRIP1 SIX2 PDLIM1 FUS HMGN2 PRDM13 HEY2 ING3 TLE3 PRDM2 GTF3C2 CTNNBIP1 RNF14 ATF5 MYCBP POLR3E BRD7 NELFA CNOT2 CEBPA PHB2 MAFK FOXN1 MYF6 EEF1A1 ILF3 RBM7 GTF2E2 BTF3 ATF4 PER2 ZNF184 FOXP3 ZNF80 SNAPC5 ZNHIT3 SOX1 PRDM10 ISL1 MAFF HSF2 RBBP4 BATF TRPS1 REXO4 ZNF200 NOTCH3 ZBTB39 BRCA2 SOX17 RBMX HIC1 ANKRD7 HDAC3 ETS1 PHF13 NR1I3 MXD4 DMTF1 ZNF423 ING1 HOXB3 PDLIM4 ZNF217 RNF6 ZNF589 STAT1 PARN EBF2 NFKBIA EGR4 TRIM22 TRIM25 ELAVL2 KLF10 PML BAZ2B MLLT1 LHX6 ETV4 ZNF444 ASXL1 IRF5 SRRM1 EYA4 CDX2 ZNF273 ZNF324 DPF2 ZBTB20 ZNF8 ZNF442 TEF JADE1 HABP4 FOXF1 MBD3 IRF2BP1 ELOC SOX15 LHX3 ZBTB1 MED8 PSIP1 ZNF79 GON4L HOXD9 MAX ZNF180 SPIB YY1 NELFE CREBBP POU3F4 SMARCA5 TRIM33 NR2F6 PHF21A POU3F1 FOXJ2 SIRT1 REL FOXH1 POLR3F VGLL1 NFKB2 TMF1 TCF3 SEC14L2 SMARCD2 PA2G4 RORA E4F1 THRB HSBP1 JUNB KLF13 PHOX2B NPAS3 PQBP1 HOXA4 PAX5 FOXL2 ING4 AHCTF1 POLR2G HIPK2 ZBTB38 LRRFIP1 PWP1 SALL2 AHR NFX1 AFF4 TARBP2 SMARCB1 RXRG ZNF117 ZBTB40 DBP E2F2 LEF1 EED TAF6 TBX4 RBM15B ZDHHC13 CREM FOXC1 SP140 KLF4 CHAF1A PBXIP1 HTATIP2 SIRT5 NKRF FCMR CTCF SMARCD1 PHF7 PBX3 NFRKB TOE1 POLR2A ANKS1A ZNF639 ZFP2 ZIC1 ELK3 ZNF695 KLF11 NKX2-2 POLR2E CSDE1 ANKRD10 ZBTB16 MCM6 AIP WT1 HOXC4 ESRRG JARID2 EGR3 SSRP1 SPEN

Column: supp_btt290_Supp_Tables.xlsx-S07-List_of_3235_interactions_conserved_in_at_least_50_of_the_networks
Caption: Supplementary Data
Genes (713): EXOC5 IFT25 DTL NEK2 RTCA UBR5 ARFGEF1 RPS10 UBE2L3 ATP8B1 LIN7C NAA15 SLC5A7 PSMC6 UBE2D2 ZNF160 PSMC5 CCT6A FCER1G NDUFA2 OGT ORC4 STIP1 IGFALS SLC39A8 HSPE1 PBK MMADHC RPLP0 MED4 ZMYM2 CHD9 CD163 KDM5D PGLYRP4 CCNT2 RPL32 SNRPA1 TMEM126B G3BP2 CACNG4 MARCHF7 NDUFA8 NDUFA13 ELAVL1 RPL36A UBA52 HSPD1 EIF3M PTTG1 SLK MRPS12 DNAJB6 RPA1 WAPL VPS26A GLRX3 PNISR UBE2C PCDH1 CALD1 NUP153 SMARCE1 UTP18 RASA1 COPS4 NUP54 HCK COPS2 MLXIPL RPL23 NPEPL1 RANBP2 RAP2C MRPL13 ZFR MED23 RPLP2 RAD51AP1 SDHC NCBP2 MSMO1 GTF2H3 WDR11 YWHAZ TGM5 HSP90AA1 RPL39 ZNF611 PAICS ICE1 VDAC1 ZFAND1 PRPF40A RAP1GDS1 MAP3K7 STAM PCNP APOL2 TAGLN HSPA13 PSMB6 SDF4 MRPL9 DDX3X TOR1AIP1 PPIG LAMTOR5 PSMD14 COX7B EPHB4 L3MBTL1 ME2 SSR1 H2BC12 EEF1E1 EPO PRP4K MDH2 UBE2N ELAVL3 DLG4 AP5M1 ZNF205 RBBP4 MFN1 SPTLC1 DNAJC16 PPP2R2B MRPL15 RPS8 KLHL24 PTAFR SET RAB5A ZBED5 MAPRE3 TSN EBAG9 DNAJC9 SF3B1 RGS6 MCTS1 VAMP3 RPL7 OGFR MBD4 PSMD10 PSMD12 UFD1 TCP1 PNPLA2 SART3 LAPTM5 TPX2 UFL1 LSM4 TAF1D LUC7L3 IQCC STXBP3 RRM2 MT1H SNAPC2 C1QA TMEM176B HLA-DQB1 CHMP5 ECT2 RPS23 GSPT1 PSMB4 IL1RAPL2 RPS16 SIRT3 NPHS2 HNRNPU SMAD2 NUP37 COPS6 RPS21 LYPLA1 XPOT DKC1 SAMSN1 LSM14A CANX PPP6C NCF4 PPP1R2 SMC4 PRKRA ZBTB11 NCOA2 PSMC1 HPX MORN1 PDCD10 SYPL1 MATR3 TPM1 PDHX SMC5 HSPA8 VPS13C DDX1 UQCRFS1 SRP72 SERBP1 TYMS ETF1 RABGGTB TCF15 MRPL42 HNRNPUL1 NUDT21 RPL13A RPL10A GRIK5 ZNF207 NDUFB2 UBA3 NDUFB6 CDC5L MTDH NOL11 FOXJ3 GFRA4 SNW1 HSPH1 NAP1L1 MYL10 SNRPD1 TWF1 UBE2K CD164 ATP5MG CUL4B DHX15 XRCC5 FKBP3 HLA-DMA SEC63 RPS3A UBXN4 CYBB UCHL3 MED21 RASGRP2 MAD2L1 CCDC90B HAUS2 MOB4 HNRNPH3 NIPBL TPI1 PDE4C PSMA1 FUT7 RPS12 TAF9 POLR1B RAN RPL26L1 ILF3 SMC2 COPS5 TP63 NOLC1 RPS15A TMED2 NDUFA6 TMEM70 TMX1 OR1A1 OSBPL8 TSR1 LRPPRC DDA1 UQCRC2 HMX1 SUCLG2 LAMTOR3 TMCO1 SQLE PSMA3 TUBA1C ELOC YWHAB MRPL3 PFDN4 PRRC2C RCHY1 NCK1 TMED7 TOMM70 TRMT5 CAND1 RPL4 YTHDC1 TTC3 ATP5PB EIF3J PSMC3 KIF4A SRSF3 SSBP1 HNRNPC SUMO1 PDIA6 VSIG4 LARP4 OLA1 PCNA COL3A1 XPO1 SMARCA5 PRC1 ANAPC10 MGAT2 H2AZ2 RPS11 PPP4C TARDBP CPSF6 SFPQ ADARB1 SMC3 GNB1 MKI67 RBM25 PSMA4 COL5A1 UBE2D3 UBE2G1 CYP11B2 PGK1 CAPZA2 SMARCA4 CENPU ZCCHC8 HLA-DRB1 TXNDC9 PSD USP34 IPO5 RPL5 UXT TOMM20 PPP1R12A PREPL OPRPN MTMR8 MAPK8IP3 NAE1 GORASP2 POLR2K S100A9 YME1L1 MED17 PSMD6 RPS2 CCDC7 NAA50 ZWINT RPS6 MAPK1 CARD10 RAB14 SMNDC1 SNRPD2 RPS9 MS4A4A SLC30A5 TNFRSF13B ARID4B RPL12 PAPOLA ST13 SCN10A GHITM SLC30A9 PICALM NIF3L1 HMMR SPARC DPM1 SLC39A6 PUM2 PTBP1 LUZP4 XPNPEP1 SCAF11 CHMP2B GTPBP4 RPL37 MED6 RCN2 ZSWIM8 MTX2 UPF3B KHDRBS1 PSMA2 SEH1L RAB1A RPL36 MAP3K19 NFU1 COL6A1 KIF20A SIGLEC8 COPA SCNN1A YTHDC2 EIF5 RHEB SON DNAJA1 RPL13 RSL24D1 HMGN4 COXFA4 SLTM LUC7L2 USP1 TXNL1 PCMT1 YTHDF2 WTAP ARFIP1 CCT5 MT1F CD300A SLC6A2 FERMT2 YWHAE TBL1XR1 SYNCRIP CELF3 PRPF18 PSMC2 C11orf58 ATF1 PTPRC CENPF FOS WBP11 OR1D2 MICU2 STAG2 ZBTB1 ZFAND5 OTUB1 PDS5A VBP1 RPL24 MACROH2A1 EGFR PAXBP1 PTP4A2 TAB2 RPS29 CTR9 ZC3H15 ACAP2 ZNF646 TSPO2 RPS5 NCOR2 CYP2C9 UQCRC1 RPS14 UBE2M KIF2C TAF2 NCAPG SPN RNASE6 TFAM CSNK1A1 RPL7A SRRM2 FABP2 OAZ1 CUL5 MYO1F GJB4 YWHAQ RRP15 CD53 MSH6 H2AZ1 KIDINS220 RAB11A ZC3H11A DHX9 HLA-G HLA-F RPL23A RACGAP1 THOC7 ATP5PD RNF6 MRPS35 HLA-E POLR2E CDK1 UBE2E1 VDAC3 ZNF44 HNRNPR SPAST COL6A2 IPO7 RANBP1 PSMD4 NDUFAB1 ARL1 DCPH1 MAGOH SEC23IP KIF2A TIMM17A SOX10 ATP5MC3 ENO1 SNAP23 CASP10 PPP2R5C RPL31 EIF4E MRPS22 GTF3C3 STAB1 RPL17 RPF1 YY1 SMOX SEC24B AIMP1 PNN CENPA ZNF280D SRSF7 N4BP1 TIA1 TM2D1 WAC LTN1 DCLRE1C PSMB1 QKI RSRC2 TUBB GAPDH TOP2A DAPP1 HSPA4 TANK DDX18 RAB2A SKIC3 SRSF9 SKIC8 KIF11 EPN1 GNAI3 SRSF2 CDK7 RPL3 TOP2B NEMF SMCHD1 SCP2 SMC1A PMS1 IFITM3 ARL6IP5 GRIN1 ACTR3 SRP54 SP3 PWP1 SNRPG WWP1 DAZAP2 PAIP1 E2F4 TRIM27 RBM39 HLA-DPA1 SLC25A32 GNAT1 YBX1 UBA2 DLD METAP2 METTL5 COPS8 RPL35A PNO1 MRPS7 SAP18 DENR RBBP6 COL5A2 HIGD1A DLGAP5 YIPF5 NONO RPS19 CS RPL22 SKP1 UBE2A MS4A6A MT1M TCEA1 ISCA1 RANBP9 HLA-C CSNK2A1 SSB BBC3 TAOK2 TMED10 ENOPH1 COPB1 HSP90AB1 PDLIM5 RPL15 RNF138 CCNP INTS13 GRSF1 TMEM230 HAT1 RRM1 SEPTIN5 STRAP HNRNPK AMN SNRPB RPS20 TRA2B MRFAP1L1 COL1A2 PRELID3B PPIA MT1X RNASEH1 NUSAP1 UQCR10 COX5B SYNJ2 TMEM259 UQCRH UBE2V2 TPRKB FBXO5 CCT2 VPS4B RB1CC1 HSPA5 PTPN11 SLBP PHF3 LSM5 TOPBP1 WDR1 SUB1 HNRNPA3 RHOQ CEP350 HDAC7 GRPR SRSF1 PSME3 TRAM1 PDE4A ZCCHC10 SFTPC BUB3 USP33 FANCI CSE1L ZZZ3 PPP2CA SUCLA2 PFDN2 ZFAND6 AGFG1 RPN2 CCT8 HACD3 UBE3A LRRFIP1 HNRNPDL NDUFB1 SEC11A PSMD7 RPS24 MOB1A NOL7 NPM1 SNX2 ADGRD2 EIF2S2 ATP6AP2 MT2A RTRAF EIF3K TYROBP

Column: supp_btt290_Supp_Tables.xlsx-S07-Unnamed_1
Caption: Supplementary Data
Genes (631): PRKAR1A NCBP2 GMFB RPL30 C1QA MS4A4A COPS2 TPR CAND1 PCDH1 UBE2D2 PCNA EIF1AX PSMA1 CDH15 COPB1 CEP350 ICE1 RAB5A DNTTIP2 ARF1 ATP6V0E1 ITGB2 ESRRA LAMTOR5 RPL15 H2AZ2 FNBP4 RPL8 RPL10A GALNT1 HAUS2 PGK1 ATP5F1B PSMA4 HSPA5 EPRS1 ETF1 CCT2 CSNK1A1 ACTR2 UBE2L3 RANBP9 LYPLA1 RPL31 COX7B SEC61G NDUFA5 MT1X CCT6A TCAF1 RPS21 PAXBP1 BUB1 SRSF1 FOXM1 NDUFA6 BCAS2 PSMB2 RPS24 IARS1 EIF2S2 RPL3 ADAM10 G3BP1 KLHL24 PDS5A CCNA2 TUBA1B RASGRP2 MACROH2A1 AP2M1 MARCHF7 SCP2 EVI2B OGT HMMR SACM1L LSM4 PSMB4 RPL12 CARD10 MAP3K7 DMTF1 GTPBP4 SLC25A3 ATP6V1D MICU2 ATP5F1C PDHX ATP5MG RAB1A NAE1 RPL9 CACNA1I OGA RACK1 MATR3 GTF2A2 MBD2 GJB3 TYMS SART3 MAD2L1 GNAI3 AURKA MTDH IQCC TASOR CHMP5 CNR2 BUB3 RPL11 HLA-C EBNA1BP2 METAP2 PSMC2 ARSD PTGES3 DDX5 HSP90AA1 ALPK1 FUBP3 PNISR GRSF1 DLGAP5 PSMD6 HNRNPD CDKN2A ENOPH1 EIF3B G3BP2 ACP1 CSE1L BZW1 CSF1R ACRV1 PAIP1 AIF1 ILF2 HLA-B PCGF2 ATP8B1 UBA3 LRPPRC HNRNPH3 COL1A2 HLA-DMB SUMO1 CCNT2 DDX3X COPS8 ORC4 ELOC PAX8 COPE CANX ADGRD2 RPS19 MED4 PDE4A ABCE1 LSM14A HNRNPA2B1 SRSF2 ATP5PF H2AZ1 CDK8 MAP4K5 COX7A2 SPEN PSMA2 TOP2B TIMM17A GORASP2 COX6C GLP1R CETN3 RAD23B ARHGDIB MAPRE1 RABGGTB ATP6AP2 DHX9 NBN MT1F ELAVL1 RRM1 NDUFB3 ATP5MF RPL17 CLK4 CD46 HLA-DPB1 DDOST LTK GNAT1 GDI2 PTTG1 DMXL1 BCLAF1 STAM PDCD10 IPO5 MLXIPL NCOR2 HSP90B1 SFPQ RBL2 PFDN5 RPL13A RRM2 CUL5 USP33 SSB DLD SMC3 PRP4K OAZ1 TUBA1C N4BP2L2 CEP57 PDIA6 MT1H CCT3 NOLC1 IGFALS CYP2A7 RBM39 PSMD7 PPP2R2B HSPA8 HAT1 RANBP2 ARPC2 CD6 CASP10 ARF4 CENPF TSN CCNB2 OPRM1 PCLAF SKP1 LRRFIP1 RPL37 RPS11 PUM2 ATP5PD EEF1D SLC33A1 RPL28 ARHGAP33 EPN1 ARHGDIG ATXN2L RPS16 SON DMWD UFL1 CHTOP HSPA4 PAICS RPL19 S100A8 RPS15A CCT7 CSNK2A1 CD163 RPLP0 FUT7 CCT4 RAN C1D HNRNPM PSME3 SPTLC1 SNRPD2 MRPL22 PSMA3 HSPA9 SERBP1 CNOT3 BIRC5 RPL13 LAPTM5 ELAVL3 CYCS N4BP1 CUL4A RB1 PTPRC COL5A1 EIF3M MAPK8IP2 ATG5 NACA HSPE1 KTN1 ANAPC5 SLC22A14 NIPBL EIF5 RPL18 GNL3 MRPL9 NARS1 H2BC9 DEK UBE2N BCL2 SMARCA5 ALDOA HNRNPR STRAP KHDC4 NDUFS8 SMNDC1 GRK2 TRAM1 CHMP2B MSH6 CACYBP ATP2C1 DAPP1 ANXA7 RPLP2 MRPS12 CCNB1 RPS14 ECT2 CCNG2 HMGCR MT1G CCT5 MAPRE3 CUL4B PDE4C CLDN6 ARVCF PNN DR1 SPN VBP1 DCTD GLRX3 CDK1 EBAG9 CLIC4 PTBP1 SUB1 MRPL3 ARIH1 SET RPS5 ATP5PB TTC3 FAXDC2 ADNP ZNF160 KIF2C CKS2 DCLRE1C PSMB7 SNAP23 UBE2D3 GRPR ACTL6A DNAJB6 NONO PDCD1 AIMP1 CYP2A13 CNOT8 AZIN1 CYP11B2 AASDHPPT SEC24B CUL3 SLC39A8 SRP54 STAG2 HSPA13 SRP72 P4HB LAMP2 CDC5L CLPX NKTR ACTA2 PPIG RAB14 ACSL3 ACAA2 NUP153 FBLN1 CPSF6 ACAP1 RAB11A CAPN7 CD53 MBNL1 C11orf58 SNRPD1 PSMC6 SEPTIN5 KDELR2 HNRNPC POLR2K ILF3 IPO7 BBC3 DDX3Y FXR1 RBBP4 DDX39A UBA2 YY1 HSPD1 SF3B1 ARL1 SPCS1 ABI1 HNRNPK BMI1 PPP2CA CENPA HNRNPDL SLC30A9 GNB1 SKIC3 ACBD3 PGLYRP4 PTPN11 PAFAH1B1 BUB1B RPL7 GSPT1 RAD21 MRPL19 IFITM2 NOX1 COX5B ALG13 DRP2 GHITM FABP2 CNPY2 CDC123 EIF3A OTUB1 PRRC2C GTF2H1 RPL10 CCNC NOL7 ANAPC10 USP1 HNRNPU RNF6 DLG1 RPS10 DUSP1 RPL24 RPS3 PPP1R12A PAK2 DYNC1I2 LUC7L3 MAT2A RPL27 CD74 ACTR3 EIF4E FNTA NDUFAB1 CD164 DBT ACLY RPL4 RANBP6 ACADM SSBP1 GDE1 SNAPC2 TGFB1 NAP1L1 DLG4 PWP1 FOXO4 HLA-A SYPL1 MOB4 PSMD12 PSD ZC3H15 MDH1 FOXJ3 CAPZA2 HLA-E YWHAZ PAPOLA MT1E COL1A1 RBM25 FBXO28 ADARB1 FOXN3 DNAJA1 CCT8 TCF15 SLC39A6 ATR ITSN2 EEF1E1 DDX18 SFTPC HAUS5 RSRC2 FEN1 TIA1 DPM1 TMEM176A TAF9 ACTR6 CREB1 L3MBTL1 RCN2 GJB4 ENO1 TMED2 SCN10A HMX1 OGFR HCLS1 KIF11 EPHB4 MYL9 EIF2S1 KARS1 AP2S1 DKC1 C1QB UBE2K ECE1 CD14 LUZP4 FYB1 RPL5 EIF3F MTX2 KHDRBS1 ANP32E SLC10A1 BTF3 FCER1G EFR3A COIL PSMB5 DHX15 DDX1 DENR MCTS1 SMC1A PPP1CA CYC1 HLA-F HTATSF1 SSR1 SRSF3 COL3A1 PALLD YME1L1 CNIH1 MBD4 LCP2 PUM1 SLTM EIF3J SRSF11 ARHGDIA PSMC3 CYBB NAA50 SEC63 ATRX RPS6 COX6B1 SRSF9 GRIN1 TRA2B PSMD14 PTS ASPM ATP5MC3 HMGN2 GTPBP1 PTAFR NDUFA2 DYRK1A MRPL57 RPS2 ATP5MJ EPS15 SYNCRIP RB1CC1 RPL35 CDV3 C2CD5 EIF3E EIF3H HSBP1 CALD1 IBTK ACAP2 EEF1B2 EEF1A1 CELF3 PCMT1 COPS5 FKBP3 HNRNPA3 UQCRC2 ANP32A PSMB1 GAPDH SMAD2 CAPRIN1 CBFB CYP51A1 STXBP3
